Gene lists read by software from the paper's tables and supplementary files (Rummagene). Names were converted to human gene symbols, whatever the organism studied; row order is not kept.

Genes (5): TBXT, CFH, CD46, CFHR4, CFHR2
Column: main.nxml--Ch
Caption: between aHUS and CD46 SNPs was found in cases without a complement gene mutation (**Table 3**)  Association analysis of aHUS patients within the Paris cohort according to whether a mutation in CFH, CFI, CD46, C3 or CFB has been identified. Only SNPs previously associated with aHUS in the whole Paris cohort and replicated in Newcastle cohort are shown1CD46GCCFHTACFHR2CFHR4

Paper: PMC3438446
